Source: Rummagene, which extracts columns of genes from supplementary tables. Genes are given as human symbols even where the study used another organism, and not in the table's order.

Genes (28): ATP13A4, BRINP1, CACNA2D3, CD44, DGKG, DTNA, EEPD1, FOXO1, GABRB1, GALNT18, GPC6, GRK3, HIF3A, IGFN1, L3MBTL4, MMD2, NR3C2, OSBPL3, PAPLN, PAPPA, PLXNA4, PTPRT, SLC24A4, SLC4A4, STON2, THSD4, TNC, TNIK
Column: mmc4.xlsx-S3-Unnamed_1
Caption: metaprogram with the same key marker genes and statistically enriched cells, confirming its reliability (**Table S3**)  Table S3. Tumor population NMF markers used to label oligodendrogliomas and astrocytomas, related to Figure 1 and STAR Methods

Genes (28): APOLD1, ASPM, ATAD2, BRCA2, BRIP1, BUB1, BUB1B, CENPF, CENPK, DIAPH3, DTL, FANCI, HELLS, KIF14, KIF4A, KNL1, MELK, MKI67, MND1, NCAPG, NUSAP1, POLQ, RAD51AP1, RFC3, RTKN2, SMC4, TOP2A, TPX2
Column: mmc4.xlsx-S3-Unnamed_2

Genes (30): ACTB, ACTG1, APOE, CST3, EEF1A1, EEF2, FTH1, GAPDH, H3-3B, MARCKS, MARCKSL1, RPL13, RPL15, RPL19, RPL29, RPL3, RPL32, RPL41, RPL8, RPLP1, RPS15, RPS23, RPS24, RPS27A, RPS3, RPS4X, RPS9, TPT1, TUBA1A, TXNRD1
Column: mmc4.xlsx-S3-Unnamed_3

Genes (27): ADCY2, ADGRV1, ASTN2, CADPS, DAAM2, DCLK1, EEPD1, GLIS3, GRAMD2B, KCNN3, LIFR, MGAT4C, NKAIN3, NRG3, NT5DC3, NTRK2, OSBPL11, PDE8A, PLEKHA5, PPP2R2B, ROBO2, SLC4A4, SPARCL1, SSBP2, TENM4, TNIK, UTRN
Column: mmc4.xlsx-S3-Unnamed_4

Genes (29): ACAP3, CADM2, CHD7, DLGAP1, DPP6, DSCAM, DSCAML1, ETV1, FERMT1, FGF12, FGF14, GALNT13, GLCCI1, GRIA2, GRIA4, HIP1, KAZN, LHFPL3, MAP2, MEGF11, NRCAM, OPCML, PCDH15, RAPGEF4, SEZ6L, SH3D19, SMOC1, SOX4, TNR
Column: mmc4.xlsx-S3-Unnamed_5

Genes (29): APOLD1, ASPM, ATAD2, BRCA2, BRIP1, BUB1B, CDC25C, CENPF, CENPK, DIAPH3, DTL, GLYATL2, GTSE1, HELLS, KIF14, KIF4A, KNL1, MELK, MKI67, NCAPG, NUSAP1, POLQ, RAD51AP1, RTKN2, SMC4, SPC25, TOP2A, TPX2, WDR62
Column: mmc4.xlsx-S3-Unnamed_6

Genes (50): ABCG1, APOD, ATCAY, BCAS1, BIN1, BMP4, CD82, CHGA, CNP, CSPG4, DNM3, DSCAM, EHD3, ELMO1, EVI2A, FKBP1A, GALNT13, GNAI1, GNG4, GPR17, GRIA4, HIP1R, LHFPL3, LRRN1, MEGF11, MYT1, NEU4, NFASC, NXPH1, OLIG1, OLIG2, OMG, OPCML, PDGFRA, PHLDB1, PLXNB3, PRKCZ, PTGDS, RAB33A, RAPGEF4, RPSA, RTKN, SERINC5, SIRT2, SLC1A1, SLC44A1, ST8SIA3, TMEFF2, TNR, ZDHHC9
Column: mmc4.xlsx-S3-Unnamed_7

Genes (49): ABCA1, ADCYAP1R1, ADHFE1, AGT, ALDOC, APOE, ARHGEF26, ATF3, ATP1A2, ATP1B2, CLU, CPE, DOCK7, DTNA, EDNRB, EGR1, EZR, FOS, FOSB, GFAP, GLUL, ID3, ID4, IER2, IRF2BP2, JUN, JUNB, KLF6, LRIG1, MLC1, MSI2, NDRG2, NMB, PFKFB3, RFX4, RGMA, SLC1A2, SLC1A3, SOX9, SPARCL1, SPRY2, STK17B, TIMP3, TNC, TRIL, VIM, ZFP36, ZFP36L1, ZFP36L2
Column: mmc4.xlsx-S3-Unnamed_8

Genes (88): ACOT7, AKT3, AMZ2, ARL4C, ATP5PF, BICD1, BOC, CALM1, CAMK2N1, CBX1, CCND2, CDC42, CDK6, CELF3, CELF4, CNOT7, COMMD3, DCX, DDAH2, DDX39A, DGUOK, DRG1, DUSP10, DYNLRB1, DYNLT1, ELAVL4, ENC1, ENO2, FNBP1L, GADD45G, GNG2, GOLT1B, H3-3B, IGFBPL1, JPT1, KCTD13, KIF5C, KLC1, KLHDC8A, KLHL13, MAST2, MCM7, MLLT11, MYT1L, NELL2, NFIX, NMNAT2, NREP, OAZ1, PCSK2, PDRG1, PGAP1, PGK1, POU3F2, PROX1, PTS, RBFOX2, RND3, RNF122, ROBO1, RPH3A, SCG2, SEC31A, SMS, SNRPB, SNRPG, SOX11, SOX4, SRGAP2, STMN1, STMN2, STMN4, TCEAL7, TCF4, TCP1, TFDP2, TIMM17A, TMSB10, TMSB15A, TMSB15B, TMSB4X, TNPO2, TOX3, TUBB, TUBB3, UCHL1, VOPP1, YWHAG
Column: mmc4.xlsx-S3-Unnamed_9

Genes (26): ADCY2, ADGRB3, ADGRV1, CADPS, CALN1, DAAM2, DCLK1, DCLK2, DPP10, DTNA, EEPD1, GPC6, KCNN3, LRIG1, LUZP2, MGAT4C, MMD2, NAV2, NKAIN3, NRG3, RHBDL3, SLC1A3, SLC39A11, SLC4A4, TENM4, TNIK
Column: mmc4.xlsx-S3-Unnamed_10

Genes (28): CADM2, CSMD1, CTNNA2, DLGAP1, DPP6, DSCAM, FERMT1, FGF14, GALNT13, GLCCI1, GRIA4, GRIK2, LHFPL3, LRRC4C, MAML2, MAP2, MEGF11, NOVA1, NRCAM, NRXN1, OPCML, PCDH9, PDE4B, SEZ6L, SMOC1, SOX6, TNR, VCAN
Column: mmc4.xlsx-S3-Unnamed_11

Genes (28): APOLD1, ASPM, ATAD2, BRCA2, BRIP1, BUB1B, CENPF, CENPK, DIAPH3, DTL, EZH2, FANCI, HELLS, KIF14, KNL1, MELK, MKI67, MMS22L, MYBL1, NCAPG, NUSAP1, POLQ, RAD51AP1, RFC3, RTKN2, SMC4, TOP2A, TPX2
Column: mmc4.xlsx-S3-Unnamed_12

Genes (30): ACTB, ACTG1, APOE, B2M, BCAN, CLU, CRYAB, CST3, DDIT4, DHFR, EEF1A1, EEF2, FTH1, FTL, GAPDH, H3-3B, HES6, JUND, MARCKS, MARCKSL1, NCAN, OLIG2, PLP1, S100B, SCD, TMSB4X, TPT1, TUBA1A, TXNRD1, UBC
Column: mmc4.xlsx-S3-Unnamed_13

Genes (28): CADM2, CSMD1, CTNNA2, DLGAP1, DPP6, DSCAM, FERMT1, GALNT13, GLCCI1, GRIA4, GRIK2, LHFPL3, LRRC4C, MAML2, MAP2, MEGF11, NOVA1, NRXN1, OPCML, PCDH15, PCDH9, PDE4B, PID1, SEZ6L, SMOC1, SOX6, TNR, VCAN
Column: mmc4.xlsx-S3-Unnamed_14

Genes (26): ADCY2, ADGRB3, ADGRV1, CADPS, CALN1, DAAM2, DCLK1, DCLK2, DPP10, EEPD1, FAT3, GPC6, GRAMD2B, KCNN3, LRIG1, LUZP2, MGAT4C, MMD2, NAV2, NKAIN3, NRG3, RHBDL3, SLC1A3, SLC39A11, SLC4A4, TNIK
Column: mmc4.xlsx-S3-Unnamed_15

Genes (27): APOLD1, ASPM, ATAD2, BRCA2, BRIP1, BUB1B, CENPF, CENPK, DIAPH3, DTL, EZH2, FANCI, HELLS, KNL1, MELK, MMS22L, MND1, MYBL1, NCAPG, NUSAP1, POLQ, RAD51AP1, RFC3, RTKN2, SMC4, TOP2A, TPX2
Column: mmc4.xlsx-S3-Unnamed_16

Genes (29): ACTB, ACTG1, APOE, B2M, BCAN, CLU, CRYAB, CST3, DHFR, EEF1A1, EEF2, FTH1, FTL, GADD45G, GAPDH, GLUL, H3-3B, HES6, ID1, ID2, MARCKS, MBP, PLCG2, SPARC, TMSB4X, TPT1, TUBA1A, TXNRD1, UBC
Column: mmc4.xlsx-S3-Unnamed_17

Genes (13): ACTB, ACTG1, APOE, CST3, EEF1A1, EEF2, FTH1, GAPDH, H3-3B, MARCKS, TPT1, TUBA1A, TXNRD1
Column: mmc4.xlsx-S3-Unnamed_18

Genes (42): ADAMTS9, ADCY8, ARHGEF4, BMPR1B, CALN1, CD38, DAAM2, DCLK1, EEPD1, ENTREP1, ETNPPL, F5, GINS3, GLIS3, IGFN1, KCNN3, KIAA1671, KSR2, L3MBTL4, LAMA1, MGAT4C, PAPLN, PCSK6, PDE3A, PLXNA4, RGMA, RGS6, RHBDL3, SERPINI2, SHISA6, SLC14A1, SLC14A2, SLC24A4, SLC25A48, SLC39A11, SLC4A4, SRPX2, SYTL4, TNC, USH1C, VEPH1, WDR49
Column: mmc3.xlsx-OD_top50_markers-Table_S2A_-_Top_50_marker_genes_per_cluster_in_oligodendrogliomas
Caption: (ETV1), and ribosomal genes (RPL13), which we termed the ribosomal-enriched (RE) program (Figures 1F–1H; **Tables S2**)  Table S2. Marker genes for tumor subpopulations, tumor microenvironment, and TAM clusters in snRNA-seq data, and differentially accessible peaks in snATAC-seq data, related to Figures 1, 2, 3, and 4 and STAR Methods

Genes (44): ACACB, ACSBG1, ACSS3, ALDH1A1, ARHGEF4, CABLES1, CARMIL1, CDHR3, CNTNAP3B, COL5A3, DNAH7, DRC11, ECHDC2, EFNA5, ETNPPL, EYA2, FGFR3, FSTL5, GLI3, GLIS3, GNA14, GPC5, GRAMD1C, HES5, HPSE2, HS3ST3A1, LAMA1, LGI1, LRRC3B, MAPK4, MGAT4C, PAMR1, PAPLN, PRDM16, PRKG1, RANBP3L, RGS20, SFXN5, SHROOM3, SLC6A11, SLCO1C1, TAFA1, TNC, TPD52L1
Column: mmc3.xlsx-OD_top50_markers-Unnamed_1

Genes (49): ASPM, ATAD2, BARD1, BRCA1, BRCA2, BRIP1, BUB1B, C21orf58, CDK1, CENPF, CENPK, CENPU, CEP152, CHEK1, DIAPH3, DTL, EZH2, FANCA, FANCD2, FANCI, GLYATL2, GTSE1, HELLS, HMGB2, KIF11, KIF14, KIF15, KIF18B, KNL1, MELK, MKI67, MMS22L, MXD3, NCAPG, NCAPG2, NUF2, NUSAP1, ORC6, POLQ, RAD51AP1, RFC3, RTKN2, SMC2, SMC4, TACC3, TOP2A, TPX2, ZGRF1, ZNF367
Column: mmc3.xlsx-OD_top50_markers-Unnamed_2

Genes (50): A2M, ABCB1, ABCG2, ADGRF5, ADGRL2, ADGRL4, APOLD1, ARHGAP29, ATP10A, BTNL9, CA4, CAVIN2, CLDN5, CMTM8, COBLL1, CYYR1, DOCK9, EGFL7, ELOVL7, EMCN, EPAS1, ERG, FLNB, FLT1, HERPUD1, HLA-E, IFI27, ITGA1, ITM2A, LEF1, MECOM, MFSD2A, MT1E, MYRIP, NOSTRIN, PLEKHG1, PODXL, PRKCH, PTPRB, SLC2A1, SLC38A5, SLC39A10, SLC7A5, SORBS2, ST6GALNAC3, TACC1, TAMALIN, TBC1D4, TIE1, VWF
Column: mmc3.xlsx-OD_top50_markers-Unnamed_3

Genes (47): ADAMTSL1, ADGRL3, ATRNL1, CHST9, CSMD3, CTNNA2, DGKG, DLGAP1, DPP6, DSCAM, EGFR, ERBB4, ERC2, FAM110B, FGF12, FGF14, GALNT13, GLCCI1, GPR158, GRIK2, HIP1R, IQCJ-SCHIP1, KAZN, KCNIP4, LHFPL3, LRRC4C, MAP2, MDGA2, MEGF11, NLGN1, NOVA1, OPHN1, PHYHIPL, PID1, PIK3R1, RIMS1, RIMS2, SCN1A, SCN3A, SEZ6L, SOX6, TNR, UNC80, UST, VCAN, XKR4, ZFPM2
Column: mmc3.xlsx-OD_top50_markers-Unnamed_4

Genes (49): ADAM28, AOAH, APBB1IP, ARHGAP15, ARHGAP25, ATP8B4, C3, CCL3, CCL3L1, CCL4, CCL4L2, CD74, CD83, CSF1R, CSF2RA, DOCK8, FLI1, FMN1, FYB1, IKZF1, INPP5D, IPCEF1, ITGAX, LPCAT2, LRMDA, LRRK1, LYN, MAML3, MEF2C, MERTK, MKNK1, MYO1F, OLR1, P2RY12, PALD1, PIK3R5, PLXDC2, PTPRC, RBM47, RHBDF2, SAMSN1, SFMBT2, SH3TC1, SLCO2B1, SMAP2, ST6GAL1, STAB1, SYK, TBXAS1
Column: mmc3.xlsx-OD_top50_markers-Unnamed_5

Genes (48): ACAP3, AMH, B4GALNT4, CAMKV, CCK, CDK9, CHD5, CIRBP, COL20A1, CPXM1, DNM1, EHBP1L1, FOS, GFAP, GRIN1, HDAC10, HNRNPDL, INO80D, KIFC2, LAMB2, LCAT, LINGO1, MAMDC4, MIB1, MMP17, MT-CO2, MT-CO3, MT-ND3, MT-ND4, NES, NRGN, NSMF, PCED1A, PDZD4, PLCB2, RASGEF1B, RCN3, RGS11, RHPN1, RNF128, RTP5, SCNN1D, SHC2, SLC26A3, SLC30A10, SPP1, TPM2, VARS2
Column: mmc3.xlsx-OD_top50_markers-Unnamed_6

Genes (48): ABCA10, ABCA5, ADGRL2, AGBL4, ASIC2, ATP8A2, CABP1, CACNA1B, CACNG3, CAMK2A, CAMKK1, CAMKV, CHD5, CHRM3, CRACDL, FRMPD4, FSTL4, GABRB2, GABRG3, GALNT17, GALNTL6, GRIN2A, GRM7, HCN1, HS6ST3, KCNH3, KCNIP4, KCNT1, LINGO2, MICAL2, MTUS2, NELL2, NRGN, OLFM3, PCLO, POU6F2, RBFOX3, RIMBP2, RYR2, ST6GALNAC5, STX1A, SV2B, SYNPR, SYT1, TENM3, UNC5D, VSNL1, ZNF385B
Column: mmc3.xlsx-OD_top50_markers-Unnamed_7

Genes (49): ABCA2, AK5, ANLN, C10orf90, CARNS1, CDK18, CERCAM, CLMN, CNDP1, CNTN2, CNTNAP4, DLC1, DOCK5, EDIL3, ENPP2, FGFR2, FOLH1, FRMD4B, GRM3, HAPLN2, KIRREL3, LPAR1, LRP2, MAN2A1, MAP7, MBP, MOBP, MOG, MYO1D, NKAIN2, PDE1C, PEX5L, PIEZO2, PLEKHH1, PLP1, RAPGEF5, RNF220, SLC24A2, SLC5A11, SLCO3A1, SPOCK3, ST18, SYNJ2, TMEM144, TMTC2, TTLL7, UNC5C, VRK2, ZNF536
Column: mmc3.xlsx-OD_top50_markers-Unnamed_8

Genes (45): ACAP3, AMZ1, ARFGEF3, ARPP21, ASIC1, ATCAY, BMPER, CA10, CACNG4, CCDC200, CDH13, CHST11, COL20A1, DACH2, DLL1, ELFN2, ERC2, FERMT1, GAD1, GPR17, HECW1, HIP1, IGSF9B, MEGF11, MICAL1, MVD, MYT1, NTN4, NXPH1, OPCML, PCMTD2, PLPPR1, POLR2F, RAPGEF4, RGR, RTP5, SHC3, SLC1A1, SLC2A13, SNX22, SPHKAP, TMEFF2, TNK2, VIPR2, XYLT1
Column: mmc3.xlsx-OD_top50_markers-Unnamed_9

Genes (44): ADAM33, ADGRD1, ARHGAP29, CDH6, CFH, COBLL1, COL1A2, COL4A1, COL6A2, COLEC12, CYSLTR2, DCN, DLC1, FHL5, GGT5, GJC1, HIGD1B, IGFBP2, ITGA1, ITIH5, LAMA2, LAMC3, LZTS1, MYL9, MYO1B, NOTCH3, NR2F2, PDGFRB, PLXDC1, PTH1R, RBM20, RBPMS, RGS5, SLC30A10, SLC38A11, SLC6A12, SLC6A13, STAC, TBX18, TBX2, TFPI, THBS1, THSD7B, TINAGL1
Column: mmc3.xlsx-OD_top50_markers-Unnamed_10

Genes (47): ACTG1, CHCHD2, CSPG5, DLL3, EEF1A1, EEF2, FAU, GAPDH, GPR37L1, H3-3B, MARCKS, MARCKSL1, OLIG1, OLIG2, PCSK1N, PDGFRA, RACK1, RPL10A, RPL15, RPL19, RPL28, RPL29, RPL3, RPL32, RPL4, RPL41, RPL8, RPLP1, RPS14, RPS15, RPS18, RPS23, RPS24, RPS27A, RPS3, RPS4X, RPS9, RPSA, SRP14, STMN2, TMEM158, TPT1, TSPAN7, TUBA1A, TUBB2B, TXNRD1, UBB
Column: mmc3.xlsx-OD_top50_markers-Unnamed_11

Genes (48): ADGRG5, ATP2A3, CD2, CD244, CD247, CD3G, CD6, CD96, CTSW, DENND2D, EOMES, FCRL6, GBP5, GNLY, GPR174, GZMA, GZMH, IKZF3, IL2RB, IL7R, ITGAL, ITK, KLRF1, LCK, LY9, MCTP2, NCR1, NKG7, PRF1, PTGDR, PYHIN1, RHOH, RUNX3, SCML4, SKAP1, SLAMF1, SLAMF6, SLFN12L, STAT4, SYTL1, TBC1D10C, TBX21, TC2N, THEMIS, TNFAIP8, TRAF3IP3, TXK, ZAP70
Column: mmc3.xlsx-OD_top50_markers-Unnamed_12

Genes (42): ABI3BP, ADAMTS9, ADCY2, ADGRV1, ARHGEF4, CCDC136, CD38, CNTNAP5, DAAM2, DCLK1, EEPD1, ENTREP1, FAM135B, FBXO32, FN1, FSTL5, GABBR2, GABRB1, GPC6, HPSE2, KCNN3, L3MBTL4, MGAT4C, NHSL2, NKAIN3, NT5DC3, PAPPA, PDE3A, PDE8A, PLCXD3, RERGL, ROBO2, SERPINI2, SLC14A1, SLC4A4, SYNPO2, TENM4, TNFRSF19, TSHZ2, USH1C, WDR49, WNK2
Column: mmc3.xlsx-AS_top50_markers-Table_S2B_-_Top_50_marker_genes_per_cluster_in_astrocytomas

Genes (46): ACACB, ACSBG1, ACSS3, ALDH1A1, AQP4, ARRB1, ATP1A2, CABLES1, CARMIL1, CDHR3, CHL1, CNTNAP3B, COL5A3, DRC11, ECHDC2, EFNA5, ETNPPL, EYA2, FAM107A, FGFR3, GNA14, GPC5, INTU, IRAG1, ITGA7, LAMA1, LGI1, LMO3, LRRC3B, MAPK4, ME1, MMD2, NCAN, PAMR1, PDE7B, PREX2, PRKG1, RGS20, SHROOM3, SLC1A2, SLC25A18, SLC6A11, TAFA1, TPD52L1, TRPM3, ZNF98
Column: mmc3.xlsx-AS_top50_markers-Unnamed_1

Genes (46): APOLD1, ASPM, ATAD2, BRCA1, BRCA2, BRIP1, C21orf58, CDC25C, CENPE, CENPF, CENPK, CENPU, CEP152, DIAPH3, DTL, EZH2, FANCA, FANCD2, FANCI, GLYATL2, HELLS, KIF11, KIF14, KIF15, KIF18B, KIF4A, KNL1, KNTC1, MELK, MKI67, MMS22L, NCAPG, NUF2, NUSAP1, POLE, POLQ, RAD51AP1, RFC3, RTKN2, SMC4, SPC25, TACC3, TOP2A, TPX2, WDR62, ZGRF1
Column: mmc3.xlsx-AS_top50_markers-Unnamed_2

Genes (48): ABCB1, ABCG2, ADGRF5, ADGRL2, ADGRL4, ANGPT2, ANO2, ARHGAP29, ATP10A, BTNL9, CAVIN2, CCN2, CLDN5, COBLL1, CYYR1, DOCK9, EGFL7, ELOVL7, EPAS1, ERG, FLT1, HLF, ITGA1, LEF1, MECOM, MFSD2A, MYRIP, NOSTRIN, OSMR, PALMD, PLEKHG1, PODXL, PPFIBP1, PTPRB, SLC38A5, SLC39A10, SLC7A5, SNED1, SORBS2, ST6GALNAC3, STXBP6, TACC1, TBC1D4, THSD4, TIE1, VWF, XAF1, ZNF385B
Column: mmc3.xlsx-AS_top50_markers-Unnamed_3

Genes (41): ADCY2, ADCY8, AHNAK, ALDH1L1, ANKFN1, ASTN2, BBOX1, CADPS, CD44, DCLK2, DOCK7, DTNA, ENTREP1, FAT3, FMN2, GLIS3, GPR75-ASB3, GRAMD2B, GREB1L, GRIA1, HIF3A, JADE1, KCNN3, KCNQ5, LIFR, NKAIN3, NRG3, NT5DC3, OSBPL11, PARD3, PARD3B, RFX4, SEMA6A, SLC16A9, SORBS1, STOX1, SYBU, TMEM108, TNC, WDR49, ZBTB7C
Column: mmc3.xlsx-AS_top50_markers-Unnamed_4

Genes (49): ADAM28, AOAH, APBB1IP, ARHGAP15, ATP8B4, BNC2, C3, CPM, CSF1R, CSF2RA, DOCK2, DOCK8, FAM149A, FGD2, FGD4, FMN1, FYB1, HS3ST4, INPP5D, IPCEF1, KCNQ3, LHFPL2, LPCAT2, LRMDA, LRRK1, LYN, MAML3, MEF2C, P2RY12, PALD1, PIK3R5, PTPRC, RBM47, RHBDF2, RIN3, RUNX1, SAMSN1, SFMBT2, SLC11A1, SLCO2B1, SMAP2, SPTLC2, SRGAP2, SRGAP2B, ST6GAL1, SYK, TBXAS1, TGFBR2, TLR2
Column: mmc3.xlsx-AS_top50_markers-Unnamed_5

Genes (47): ACAP3, ADGRV1, ALDH1L1, APOE, BCAN, CDK9, CIRBP, CKB, CLU, DMPK, DPP10, FAAP100, GABBR1, GFAP, GOLGA8A, GPC5, GRIA2, HDAC10, HEPACAM, HIF3A, HNRNPH1, HPSE2, INO80D, KIFC2, LCAT, LENG8, LFNG, LINGO1, LUC7L3, MIB1, MT-ATP6, NKAIN4, OGFRL1, PCDH9, PCED1A, RASGEF1B, RASSF4, RBM6, RHPN1, RNF128, SAP25, SLC26A3, SNRNP70, SRRM2, STAB1, VPS28, WDR6
Column: mmc3.xlsx-AS_top50_markers-Unnamed_6

Genes (50): AGBL4, ASIC2, ATP8A2, CACNA1B, CAMK2A, CCSER1, CELF4, CHD5, CHRM3, CNTN4, CNTN5, CNTNAP2, DLGAP2, FRMPD4, FSTL4, GABRB2, GABRG3, GALNT17, GALNTL6, GRIN1, GRIN2B, GRM5, GRM7, HCN1, HS6ST3, IQCJ-SCHIP1, KCNC2, KIRREL3, LINGO2, LRRC7, MTUS2, MYT1L, NRG1, PCLO, PPP2R2C, RBFOX1, RBFOX3, RGS7, RYR2, SHISA9, SLC35F3, SLC4A10, SRRM4, ST6GALNAC5, STXBP5L, SYN2, SYT1, TENM2, TMEM132D, UNC5D
Column: mmc3.xlsx-AS_top50_markers-Unnamed_7

Genes (48): ABCA2, AK5, ANK3, ANLN, BCAS1, C10orf90, CARNS1, CD22, CDK18, CERCAM, CLMN, CNTN2, CNTNAP4, CTNNA3, DLC1, EDIL3, ENPP2, FOLH1, HAPLN2, KIRREL3, LDB3, LRP2, MAP7, MBP, MOBP, MOG, MYO1D, MYRF, NKAIN2, PDE1C, PEX5L, PIEZO2, PLEKHH1, PLP1, RAPGEF5, RNF220, SH3GL3, SLC24A2, SLC5A11, SPOCK3, SRCIN1, ST18, SYNJ2, TF, TMEM144, TTLL7, UNC5C, ZNF536
Column: mmc3.xlsx-AS_top50_markers-Unnamed_8

Genes (48): ADAMTS20, ARPP21, ASIC4, BEST3, BRINP2, CA10, COL20A1, DLGAP1, DLL3, DSCAM, DSCAML1, ETV1, EYS, FAM110B, FERMT1, FGF12, FGF14, GLCCI1, HIP1, HIP1R, IGSF9B, KAZN, LHFPL3, LRRN1, MEGF11, MYT1, NKD1, OLIG1, OPCML, PAK3, PTCH1, PTPRS, RAB27B, RAPGEF4, REPS2, SEMA5B, SEZ6L, SH3D19, SLC1A1, SLIT1, SMOC1, SNX22, SOX4, SOX8, SPHKAP, TMEFF2, TNK2, TNR
Column: mmc3.xlsx-AS_top50_markers-Unnamed_9

Genes (41): ABCA9, ADAM33, ADGRD1, CDH6, CFH, COBLL1, COL1A2, COL4A1, COL4A2, COL6A2, DCN, DLC1, FBLN1, FHL5, GGT5, HIGD1B, IGFBP2, ITGA1, ITIH5, LAMA2, LAMC3, MYL9, MYO1B, NR2F2, P2RY14, PDGFRB, PHLDB2, PLXDC1, PTH1R, RBM20, RBPMS, RERG, RGS5, RNF152, SLC38A11, SLC6A12, SLIT3, SMOC2, TBX18, THSD7B, TRPC3
Column: mmc3.xlsx-AS_top50_markers-Unnamed_10

Genes (50): ACTB, ACTG1, APOO, BAIAP2L1, EEF1A1, EEF2, GAPDH, MARCKS, MARCKSL1, OOEP, RPL11, RPL13, RPL13A, RPL14, RPL15, RPL18, RPL19, RPL27A, RPL28, RPL29, RPL3, RPL32, RPL36, RPL4, RPL41, RPL7, RPL7A, RPL8, RPLP0, RPLP1, RPS11, RPS12, RPS15, RPS18, RPS19, RPS2, RPS23, RPS24, RPS27A, RPS3, RPS4X, RPS5, RPS6, RPS8, RPS9, RPSA, SOX8, TPT1, TUBA1A, TXNRD1
Column: mmc3.xlsx-AS_top50_markers-Unnamed_11

Genes (43): ACAP1, ADGRE5, ATP2A3, CCL5, CD2, CD247, CD3G, CD48, CD6, CD69, CD96, CTSW, GBP5, GPR174, GRAP2, IKZF3, IL18RAP, IL2RB, IL7R, ITK, JAML, KLRC1, LCK, MCTP2, NKG7, PRF1, PTGDR, PTPN22, PYHIN1, RUNX3, SAMD3, SCML4, SKAP1, SLAMF6, SLFN12L, STAT4, SYTL1, TBC1D10C, TC2N, THEMIS, TSPAN32, TXK, ZAP70
Column: mmc3.xlsx-AS_top50_markers-Unnamed_12

Genes (181): ABCA1, ABCA9, ABLIM3, ADAP2, ADGRG6, AFF3, ALDH1A1, ANKH, ANKS1B, ANXA1, AP2A2, ARHGAP10, ARHGAP18, ARHGAP5, ARL4C, ARMC2, ATG7, ATP1B1, BCAT1, BLVRB, C5AR1, CABLES1, CCDC141, CCDC170, CCL2, CCL8, CD163, CD163L1, CD200R1, CD28, CD36, CEMIP2, CLEC4E, COLEC12, CPNE8, CR1, CRIM1, CRYL1, CTDSPL, DAB2, DAPK1, DNAAF9, DRAM1, EDA, EGFL7, EMB, EMILIN2, EPB41L1, EPS15, ESR1, EYA2, F13A1, FAM20A, FCGR2A, FCGR2B, FCGRT, FCHO2, FCHSD2, FGD6, FGF13, FGFR1, FGL2, FMN1, FNBP1, FOXP1, FRMD4B, GADD45B, GAS2L3, GCNT1, GNG12, GNG2, GPR183, HBEGF, HDAC9, HRH1, HSPA6, IL12RB2, IL2RA, IQGAP1, IQGAP2, IQSEC1, ITGA4, ITSN1, JAML, KCNAB1, KCNAB2, KHDRBS2, LARGE1, LGMN, LILRB5, LIMD1, LITAF, LRRC4C, LYVE1, MAMDC2, MAN1A1, MCTP1, MDFIC, ME1, METRNL, MFHAS1, MGAT5, MPP1, MPPED2, MRC1, MS4A4A, MS4A4E, MS4A6A, MSR1, MTSS1, MYO5A, NALF1, NCOA4, NRP1, P2RY14, PAPSS2, PARVB, PCDH9, PDGFC, PEAK1, PID1, PLEKHG5, PLPP3, PLTP, PLXND1, PMP22, PSD3, PTPRM, RBPJ, RCN3, RELL1, RGL1, RHOBTB1, RHOBTB3, RNASE1, RND3, RNF135, RPH3AL, SASH1, SCN9A, SELENOP, SERINC5, SESTD1, SGMS1, SH3BP5, SH3PXD2A, SIGLEC1, SLC16A10, SLC38A6, SLC40A1, SLC45A4, SLC49A4, SLC9A9, SLCO3A1, SNX6, SNX9, SOBP, SPIDR, STAB1, STARD13, TFRC, TGFBI, THRB, TMEM236, TNFAIP2, TNFAIP8, TNFRSF14, TNFRSF21, TNFRSF25, TNS1, TNS3, TRPS1, TSHZ3, TTN, TTYH3, TXNIP, UACA, VAV3, WDR36, WLS, WWP1
Column: mmc3.xlsx-TAM_markers_in_primary_tumors-Table_S2E_-_Top_marker_genes_for_each_TAM_subpopulation

Genes (456): AAK1, ABCA1, ABCC1, ABCC3, ABCC5, ABCG1, ACBD6, ACER3, ADAP2, ADGRE2, ADGRG6, AFF3, AGAP3, AGFG1, AHNAK, AKAP9, AKNA, ANK3, ANKH, ANKRD12, ANKUB1, ANP32A, ANXA1, AOAH, AP1S2, AP2A2, ARHGAP10, ARHGAP15, ARHGAP18, ARHGAP4, ARL15, ARL4C, ARPC5, ATG16L2, ATP1B3, ATP2B1, ATXN1, AXL, BANP, BLTP3A, BLVRB, C1orf162, CACNA2D3, CACNB4, CAT, CBLB, CCDC170, CCDC200, CCDC88A, CCSER1, CD14, CD163, CD163L1, CD164, CD300LF, CD36, CD44, CD74, CDC42SE2, CDR2, CEMIP2, CENPP, CEP85L, CERS6, CFLAR, CHPT1, CIITA, CLEC7A, CMKLR1, CPNE8, CPQ, CREB5, CRTC3, CRYL1, CSGALNACT2, CTSS, CXCR4, CYRIA, CYTH4, DAB2, DAPK1, DENND1A, DENND1B, DEPTOR, DGLUCY, DHFR, DHRSX, DMXL1, DMXL2, DNAAF9, DNMT1, DNMT3A, DOCK1, DOCK5, DOCK9, DPEP2, DPYD, DRAM1, DSE, DUSP6, EAF2, EDA, EEF2K, EEPD1, ELL, EMB, EPB41L3, ERN1, ESR1, ETV6, F13A1, FAM20A, FAM91A1, FCGR2A, FCGRT, FCHO2, FCHSD2, FES, FGD2, FGD6, FGL2, FILIP1L, FLI1, FLVCR2, FMN1, FNBP1, FOS, FOSB, FOXN2, FOXP1, FPR3, FRMD4B, FTL, GADD45B, GAS2L3, GAS6, GAS7, GCLC, GCNT1, GFRA2, GIMAP8, GNG2, GNPTAB, GOLIM4, GPR155, GPR183, GRAMD4, GRK3, GSAP, H3-3B, HCK, HCLS1, HDAC9, HELZ, HERC1, HERPUD1, HLA-DMB, HLA-DPA1, HLA-DPB1, HLA-DQA1, HLA-DQB1, HLA-DRA, HLA-DRB1, HLA-DRB5, HMOX1, HPCAL1, HRH1, HRH2, HSDL2, HTR7, IGF2R, IL10RA, IL18, INPP4B, IPMK, IQGAP1, IQGAP2, IQSEC1, IRF8, ITGA4, ITGA9, ITGB3BP, ITGB5, ITSN1, ITSN2, IVNS1ABP, JAML, JARID2, KCNAB1, KCNAB2, KCNK6, KIAA1958, KIF13B, KLF12, KLF6, KYNU, LAIR1, LCP1, LCP2, LGMN, LILRB5, LIMD1, LIPA, LITAF, LRRC4C, LRRFIP1, LRRK2, MAFB, MAMDC2, MAN1A1, MAP3K1, MAX, MBNL1, MBP, MCL1, MCOLN1, MCTP1, MDFIC, ME1, MERTK, MFHAS1, MFSD1, MGAT1, MICAL2, MOB3A, MPEG1, MPPED2, MRC1, MS4A4A, MS4A4E, MS4A6A, MSR1, MT-ND3, MTM1, MVB12B, MYO1D, MYO5A, NAAA, NABP1, NAIP, NAMPT, NAV1, NBPF14, NBPF19, NCEH1, NCF4, NCOA4, NCOA7, NEK6, NLRP1, NMRK1, NOAZFP, NOTCH2, NRP1, NRP2, NSMAF, NT5DC1, P2RY6, P2RY8, PAPSS2, PARP8, PARVB, PDCD4, PDGFC, PDK3, PDXDC1, PECAM1, PER3, PHLPP1, PID1, PIK3C2A, PLEK, PLEKHG5, PLTP, PLXDC1, PLXNC1, PLXND1, PPARGC1B, PPCDC, PPFIBP2, PPM1H, PPM1L, PPP1R21, PRCP, PRDM1, PRKACB, PRKG1, PRP4K, PRPSAP1, PSD3, PSTPIP2, PTEN, PTGER4, PTPRE, PTPRM, QTMAN, RAB20, RALGDS, RASA2, RASL10A, RBM47, RBMS1, RBPJ, RCN3, RCOR1, RELL1, RENBP, REPS2, REV3L, RGL1, RGS18, RGS2, RHOBTB1, RHOBTB3, RNF13, RNF130, RNF135, RNF144B, RNF149, RNF169, RPS6KA5, RUFY3, SAMHD1, SAP30, SASH1, SAT1, SCARB2, SDCBP, SEC24D, SEL1L3, SELENOP, SERINC5, SESN1, SESTD1, SETDB2, SGMS1, SGPL1, SH2B3, SH3BP5, SH3PXD2A, SH3PXD2B, SH3RF1, SIAH2, SIGLEC1, SIPA1L1, SIPA1L3, SLC18B1, SLC25A24, SLC2A9, SLC36A1, SLC38A6, SLC40A1, SLC45A4, SLC49A4, SLC7A8, SLC8A1, SLC9A7, SLCO2B1, SLCO3A1, SMCHD1, SND1, SNX10, SNX18, SNX29, SNX6, SNX8, SNX9, SORBS3, SOS2, SPATA7, SPATS2, SPIDR, SPPL3, SPRED1, SQSTM1, SRGAP1, SRGAP3, SRGN, ST18, ST3GAL6, STAB1, STARD13, STK17B, STX2, SULT1A1, SUMF1, SYNE1, TAOK3, TARBP1, TBC1D12, TBC1D22A, TBC1D5, TBC1D9, TBL1X, TCF12, TCF7L2, TEC, TENT5A, TESK2, TET3, TFRC, TGFBI, THADA, THRB, TK2, TMEM106A, TMEM144, TMEM163, TMEM243, TMEM39A, TNFAIP2, TNFAIP8, TNFRSF11A, TNFRSF14, TNFRSF21, TNFRSF25, TNFSF8, TPCN1, TPD52, TPM4, TPST2, TRIM14, TRPM2, TRPS1, TTC3, TTYH3, TXNDC16, TXNIP, UBAC2, USP9X, UTRN, UTY, VAC14, VAV3, VMP1, VOPP1, VPS8, WDFY3, WDPCP, WDR27, WLS, WWC3, WWP1, XYLT1, ZBTB16, ZDHHC14, ZEB2, ZFAND5, ZFYVE16, ZNF331, ZNF516, ZNF532, ZNF586, ZNF710, ZNF804A, ZSCAN5A
Column: mmc3.xlsx-TAM_markers_in_primary_tumors-Unnamed_1

Genes (328): A2M, ADAM10, ADAMTSL2, ADAT2, ADCK1, ADGRG1, AIDA, ALPK1, ANOS1, APAF1, APBB1IP, APMAP, ARHGAP9, ARHGDIB, ARL17B, ARPC1B, ATF7IP2, ATP10D, ATP8B4, BACH1, BCAR3, BICD1, BIN1, BIN2, BLNK, BMAL1, C12orf75, C1GALT1, C1orf54, C3, C6orf62, CA8, CACNA1A, CACNA1D, CAMKMT, CARD11, CASP10, CBL, CCDC18, CCDC40, CCND1, CCNG2, CD226, CD300A, CDK6, CDYL, CEBPB, CECR2, CHSY3, CIMAP1B, CNPY3, CORO1A, COTL1, CPED1, CREB3L2, CSF1R, CUL1, CUL4B, CX3CR1, CYSLTR1, CYTH3, DAB1, DDI2, DDIT4, DDX60, DDX60L, DENND3, DHRS9, DLEU7, DOCK10, DOCK8, DPH6, DTNB, DUSP6, E2F3, EGLN1, EIF2AK2, ELK3, EMID1, ENTPD1, EPB41L2, EPHB2, EPSTI1, ERCC6, ESRRG, ETV5, FCGBP, FCGR1A, FCGR3A, FERRY3, FGF20, FHOD1, FIRRM, FRMD3, FRRS1, FSCN1, FYB1, GALNT1, GAREM1, GASK1B, GCNT2, GDAP1, GLCE, GLDN, GLRX, GNLY, GPBP1L1, GUCY1A1, H1-10, H2AC6, H2BC18, HDAC9, HERC6, HIVEP3, HK2, HPGDS, HS3ST4, HSD17B11, HTRA1, ICA1, IER2, IFI44, IFI44L, IFNGR1, IFNLR1, IGSF21, IKBKE, IL17RA, INPP5D, INTS6L, IRAG2, IRF8, ITGAL, ITPR1, JAK3, JAZF1, JUNB, KATNIP, KBTBD12, KCNIP1, KCNK13, KCNMA1, KCNQ1, KCNQ3, KCTD12, KDM1B, KDM5D, KHDRBS3, KIAA1328, KIF26B, KLHL18, KLHL8, LAP3, LAT2, LHFPL2, LILRB1, LMO2, LMO7, LNPEP, LPAR5, LRRC37A3, LRRC39, LRRK1, LYRM4, MAF, MAN1C1, MAP2K6, MAP3K5, MAP4K4, MAST3, MCF2L, MCUB, ME2, METTL25, MGAT4A, MIA2, MILR1, MINDY2, MLXIPL, MMP24OS, MOB1A, MORC1, MPZL1, MRPS31, MSANTD2, MTIF2, MX1, MYO18A, MYOF, NAV3, NCK2, NEDD4L, NFATC2, NIBAN1, NLGN4Y, NLRC5, NSF, NUDT3, NUP210, NXN, OAS1, OXR1, P2RY12, P2RY13, P3H2, P4HA1, PARP14, PARP15, PARP9, PCLO, PDCD6, PDE4B, PDK1, PHF11, PIAS2, PIK3CD, PLAG1, PLCG2, PLD1, PLXDC2, POFUT3, POLB, PPIP5K1, PREX1, PRKCA, PSRC1, PTGS1, PTPRE, PTPRG, PYGL, RANBP17, RASGEF1C, RASSF8, RBM19, RGS18, RNF217, RNLS, RPS4Y1, RTTN, RUBCNL, RUNX1, S100Z, SALL1, SAMD9L, SAMSN1, SCPEP1, SELPLG, SESN3, SH3BP2, SH3KBP1, SH3RF3, SHTN1, SIGLEC1, SIGLEC8, SIRAL1, SIRAL2, SKAP2, SLC15A2, SLC2A5, SLC7A6, SLC9A8, SLC9A9, SNX18, SOCS6, SORL1, SP110, SP140, SPAG16, SPATA6, SPECC1, SPNS2, SSH1, ST6GALNAC3, ST8SIA4, STAM, STAMBPL1, STAT1, STAU2, STK17A, STK32B, SUMF1, SYNDIG1, SYT17, SYT6, SYTL3, TANC1, TBC1D4, TBC1D8, TIAM1, TLE4, TLN2, TLR1, TLR10, TMEM119, TMEM131L, TMEM154, TMIGD3, TRAF3IP3, TREM2, TRERF1, TRIM25, TRIP4, TTC7A, UBE2J1, UCK2, USP6NL, USP9Y, UTP6, UTY, VAV1, VSIG4, WDR37, WIPF3, XAF1, XRCC4, ZC3HAV1, ZFAT, ZFP36L1, ZFY, ZNF117, ZNF507, ZNF618, ZNF654, ZNF678, ZNF75D, ZNG1B, ZNG1F, ZNRF2
Column: mmc3.xlsx-TAM_markers_in_primary_tumors-Unnamed_2

Genes (62): ABR, ACAP3, ADAMTSL2, ADGRL3, BCAN, C3, CADM2, CCDC88B, CIRBP, CSMD1, CSMD3, CTNND2, DDX17, DLGAP1, DPP10, DST, ERBB4, EVL, FRMD5, GAK, GALNT13, GFAP, GOLGA8A, GPM6A, GRIA2, GRID2, HNRNPH1, INO80D, KCND2, LENG8, LINGO1, LRP1B, LSAMP, LUC7L3, MAP2, MIB1, MLXIPL, MMP16, MYO1F, NCAM1, NLGN1, NOVA1, NRG3, NRXN1, PCDH15, PCDH9, PIEZO1, PLCB2, PNISR, RASGEF1B, RASGEF1C, RASSF4, RBM5, RBM6, ROBO2, RYR1, SLC26A3, SNRNP70, SOX6, SRRM2, SYNDIG1, ZFP36L2
Column: mmc3.xlsx-TAM_markers_in_primary_tumors-Unnamed_3

Genes (249): ABCC4, ABHD12, ACSL1, ADAR, AGRN, ANKRD22, ANKS1A, APOE, APOL6, APPL1, AQP1, ARHGAP22, ARHGAP24, ARHGAP26, ARHGEF3, ATF7IP2, ATP10A, ATP13A1, AXL, B2M, BST2, C17orf67, C1QC, CARMIL1, CCDC136, CCND3, CD74, CEBPD, CFTR, CHST11, CIITA, CIMAP1B, CKB, CLU, CMPK2, CNDP2, CNTNAP5, CPA6, CRYAB, CTTNBP2, CUL1, CYRIB, DCAF6, DDX60, DDX60L, DENND3, DHX58, DIP2B, DNAJC15, DOCK5, DTX3L, DYNLT1, EDNRB, EIF2AK2, EIF4G3, ELMO1, EPHB2, EPSTI1, ERAP2, EXT1, FAM149A, FBXO32, FGD2, FMNL2, GAPDH, GAREM1, GCH1, GJA1, GMPR, GREB1L, GSTM3, HEG1, HELZ2, HERC5, HERC6, HESX1, HLA-C, HLA-E, ID3, ID4, IFI16, IFI35, IFI44, IFI44L, IFI6, IFIH1, IFIT1, IFIT2, IFIT3, IFITM3, IKZF2, IL15, IL15RA, INSR, INTS10, IRF7, ISG15, ITM2B, ITPR1, JAK2, JAZF1, KCND2, KCNIP1, KCNMB1, KIAA0513, L3MBTL4, LAP3, LDLRAD4, LILRB1, LILRB4, LIPA, LIPG, LNPEP, LYN, MAFB, MAN2A1, MEF2A, MLKL, MT2A, MX1, MX2, MYCBP2, MYOF, N4BP2L2, NAALADL2, NAMPT, NCOA1, NES, NHSL1, NLRC5, NMB, NT5C3A, NTRK2, OAS1, OAS2, OAS3, OGFR, OXR1, PAPOLG, PARD3, PARP10, PARP12, PARP14, PARP15, PARP4, PARP9, PCMTD1, PCNX2, PDE4B, PDE7A, PHF11, PIK3CD, PIWIL4, PLAAT3, PLCL1, PLSCR1, PML, PNPT1, PPM1K, PRKAG2, PRKCE, PRKD3, PRRG4, PRUNE2, PSMB9, PSTPIP2, PTK2B, QSER1, RABGAP1L, RAC1, RBCK1, RBMS2, RCSD1, RGS1, RICTOR, RIGI, RNF213, RPS6KC1, RSAD2, RTCB, RUBCN, S100A6, SAMD4A, SAMD9, SAMD9L, SAMHD1, SBF2, SCIN, SEMA4D, SEMA5A, SERPINE1, SERPING1, SHFL, SIGLEC1, SLC25A37, SLC4A8, SLFN5, SMCHD1, SP100, SP110, SP140, SP140L, SPARCL1, SPATS2L, SPTLC2, SRGAP2B, SRGAP2C, SSH2, ST6GALNAC3, STAT1, STAT2, SUSD6, TAP1, TBXAS1, TDRD7, TENM4, TENT5A, TFEC, TGFBR2, TLR2, TNFSF10, TNFSF13B, TNK2, TOP1, TRAFD1, TRIM14, TRIM22, TRIM25, TRIM5, TRIM56, TSC22D3, TTC7B, TYMP, UBA7, UBE2E1, UNC93B1, USP15, USP18, USP25, VIM, VRK2, WARS1, XAF1, XRN1, ZBP1, ZC3HAV1, ZCCHC2, ZFP36L2, ZNFX1
Column: mmc3.xlsx-TAM_markers_in_primary_tumors-Unnamed_4

Genes (123): ABI1, ADGRE2, AGAP3, ALAS1, AMPD3, ARHGAP31, ASPSCR1, B4GALT1, B4GALT5, BCL2A1, BCL2L1, BCL3, BCL6, BID, C3, CCL2, CCL3, CCL3L1, CCL4, CCL4L2, CD40, CD58, CD83, CDKN1A, CFLAR, CH25H, CLIC4, CYLD, EBI3, EHBP1L1, EML4, ETS2, FGR, FKRP, FLOT1, FMNL1, FPR1, FTH1, GADD45B, GBP2, GCH1, GK, GRAMD1A, GRB2, HAMP, HCK, HIVEP2, ICAM1, IER2, IER3, IL1A, IL1B, IL4I1, IL4R, IRAK2, IRF1, KDM6B, LACTB, LCP2, LIMK2, LITAF, LYN, MAP2K3, MB21D2, MTMR14, NAMPT, NCF1, NECTIN2, NFKB1, NFKB2, NFKBIA, NFKBID, NFKBIE, NFKBIZ, NRP2, OPA3, PDGFA, PDXK, PEAK1, PIK3AP1, PIM1, PIM3, PLAUR, PLEK, POU2F2, PPARD, PPIF, RAB20, RAB5A, RAPGEF1, RASGEF1B, RASSF5, REL, RELB, RGS16, RILPL2, RNF144B, SBNO2, SH2B3, SIRPA, SLC26A3, SNX11, SNX8, SPI1, SPP1, SPPL2A, SQSTM1, STAT3, TAMALIN, TANK, TAPBP, TGFB1, TICAM1, TMEM88, TNF, TNFAIP3, TOR3A, TRAF3, TYMP, VASP, VOPP1, XBP1, ZBTB46
Column: mmc3.xlsx-TAM_markers_in_primary_tumors-Unnamed_5

Paper: PMC10694621 (part 1 of 8)
